Gene lists read by software from the paper's tables and supplementary files (Rummagene). Names were converted to human gene symbols, whatever the organism studied; row order is not kept.

Genes (13): ANXA6 ASIC2 CACNA1S CAMK2A CAMK4 GAPDH ITPR1 NUAK1 PER1 PKIB SRI STX1A VDR
Column: v1.xml-Table_1-Investigated_marker

Genes (12): ANXA6 ASIC2 CACNA1S CAMK2A CAMK4 ITPR1 NUAK1 PER1 PKIB SRI STX1A VDR
Column: v1.xml-Table_2-Gene

Paper: PMC13634804
